Source: Rummagene, which extracts columns of genes from supplementary tables. Genes are given as human symbols even where the study used another organism, and not in the table's order.

Genes (22): NOS3, NFKB1, NFE2L2, CYP2D6, AKT1, G6PD, CXCL8, IL6, IL1B, AHR, NLRP3, SSTR3, APP, CYP1A1, HMOX1, TP53, COL18A1, CASP3, CXCR2, CYP27B1, TNF, EGFR
Column: v1.xml-Table_1-Oligozoospermia_Target

Genes (17): CXCL8, NFE2L2, MAPK14, NOS3, TP53, CASP3, CYP2D6, COL18A1, TNF, GSK3B, HDAC11, IL1B, IL6, TLR9, MAPK1, NFKB1, CYP1A1
Column: v1.xml-Table_1-Asthenozoospermia_Target

Paper: PMC13804400
